Paper: PMC11520943
Source: Rummagene, which extracts columns of genes from supplementary tables. Genes are given as human symbols even where the study used another organism, and not in the table's order.

Column: JCLA-38-e25099-s004.docx-0-Gene
Genes (12): ALK, BRAF, CD274, CDKN2A, EGFR, ERBB2, KRAS, MET, NTRK1, RET, ROS1, TP53
